Paper: PMC10874013
Source: Rummagene, which extracts columns of genes from supplementary tables. Genes are given as human symbols even where the study used another organism, and not in the table's order.

Column: 13148_2024_1643_MOESM2_ESM.xlsx-SuppTable_2-Unnamed_10
Genes (49): ABTB3 ADAM2 BPGM C1QTNF1 CD82 CDC42BPA CDIP1 CLSTN1 CYP19A1 DNAH17 EPB41L2 EYS FAM13C FARP1 FARP2 FGD2 HPN INTS13 LRRK1 MAPK3 MARK2 MED24 MTOR NTN1 NUP214 PCGF2 PFKM PGRMC2 PRDX1 PSMC2 PSORS1C1 PTP4A2 RAB40C RAB6A RALY RARG RELN SCGB3A1 SH3GL3 SLC38A10 SLC9A9 SLCO2A1 SND1 SORL1 SRD5A2 TBCA TMEM201 ZDHHC20 ZNF492

Column: 13148_2024_1643_MOESM2_ESM.xlsx-SuppTable_2-Unnamed_20
Genes (37): AGAP2 AP3B2 BPGM C1QTNF1 CCDC9B CDC23 CDIP1 CLUL1 CNFN CORO1B CZIB EHMT2 FAM107B FAM13C FARP2 GRHL2 IKZF4 INTS13 LEPR LRRK1 MAP1B MAPK3 MARK2 MED24 NIN NTN1 PGRMC2 PHACTR3 PIPOX PSORS1C1 RAB40C RALY RELN SLC17A9 SLC9A9 SORL1 UCMA

Column: 13148_2024_1643_MOESM2_ESM.xlsx-SuppTable_3-Unnamed_3
Genes (39): ADORA1 AGO1 AJAP1 AZI2 CCKBR CDC23 CDC42BPA CHLSN FAM171A2 FOXI1 FRY GAP43 GMDS GNAI2 GPRC5B HACD1 HACD2 HECW2 HOGA1 INTS13 LAMP1 MAMDC2 MTOR MYH10 NFASC NIN NSMCE1 PRDX1 PRDX3 PSMB4 RAB40C RAB4B SH2B3 SH3GL3 SLC2A9 SNAP25 SPON1 TNNC2 TSC22D1

Column: 13148_2024_1643_MOESM2_ESM.xlsx-SuppTable_3-Unnamed_11
Genes (39): AP2A2 BACH2 CBY2 CDC23 CDC42BPA CRIM1 DGKD FANK1 GC HACD1 HDAC5 HOXD3 IKZF4 INTS13 JPT1 LAMB1 LAMP1 MAP1B MGRN1 MTA1 MTURN NFASC NIN OAF PACRG PAPOLA PRKCZ PTPRN2 RAB3B RAB40C RIN3 RPTOR SH2B3 SLC41A1 SNAP25 SPON1 STK32C TRIB3 TSTD1
